Gene lists read by software from the paper's tables and supplementary files (Rummagene). Names were converted to human gene symbols, whatever the organism studied; row order is not kept.

Genes (6): AHCY, INMT, PNMT, PRMT1, NTMT1, SETD7
Column: v1.xml-Table_2-Enzyme_activity_a

Paper: PMC7296983
